Paper: PMC4229968
Source: Rummagene, which extracts columns of genes from supplementary tables. Genes are given as human symbols even where the study used another organism, and not in the table's order.

Column: ECAM2014-594354.pdf-3-Unnamed_0
Genes (11): UGT1A9 UGT2B4 UGT1A6 UGT2B7 UGT1A3 UGT1A8 UGT1A7 UGT2B15 UGT1A4 UGT1A10 UGT1A1
